Paper: PMC8474577
Source: Rummagene, which extracts columns of genes from supplementary tables. Genes are given as human symbols even where the study used another organism, and not in the table's order.

Column: main.nxml--Control_vs_BPD_and_SCZ
Caption: 5 of such genes along with their sum of connectivity were reported in the **Table 1**  Top five genes from each NP module based on sum of connectivity in control and diseaseGene SymbolsC8orf58TMEM150AIL17RCHDAC7SORBS3
Genes (5): C1R TNFRSF1A FZD4 ZNF395 DEPP1

Column: main.nxml--Unnamed_4
Genes (5): IL17RC TMEM150A SORBS3 C8orf58 HDAC7

Column: mmc2.xlsx-BlackNonPreservedModule_C_to_BP-NonPreservedModule; mmc2.xlsx-BlackNonPreservedModule_C_to_SC-NonPreservedModule
Caption: Supplementary Table 2The corresponding table contains network topology analysis results for each gene of NP modules obtained from control and the disorders. (A) BlackNonPreservedModule_C_to_BP: Black NP module between control vs BPD, (B) BlackNonPreservedModuleBP_to_C: Black NP module betweenBPD vs control, (C) GreenNonPreservedModuleSCZ_to_C: Green NP module betweenSCZ vs control, (D) RedNonPreservedModule_C_to_BPD: Red NP module between control vs BPD, and (E) BlackNonPreservedModule_C_to_SC: Black NP module between control vs SCZ
Genes (33): TNFRSF10D IFITM2 C1R PDLIM1 TES TEAD4 ANO2 IL15RA STC1 PI15 F11R SFN TSKU CASP4 PAPSS2 SEMA3F IRAK3 TENT5C ADAMTS9 ACSL5 ZNF395 SLC25A37 SERPING1 FZD4 GIMAP5 MPZL2 FAM110D CISH GPR146 TBX15 DEPP1 NOS3 TNFRSF1A

Column: mmc2.xlsx-BlackNonPreservedModuleBP_to_C-NonPreservedModule
Genes (81): TNFRSF1A NOS3 CASZ1 SCARA3 PLAAT4 FZD4 PAPSS2 MPZL2 NFKB2 TMBIM1 TNFRSF11B KLF15 SPAAR CHI3L1 CASP7 GNG11 TEAD4 ADAMTS9 C4A FGFRL1 SFN RAB13 C1R ITPRIP TNFRSF10D TBX15 RBMS2 TNIP2 SEMA3F TUBB2B GIMAP5 IFITM3 C1S EPHB4 SOD3 STARD8 CP PDLIM1 TNFRSF10A TRAF3IP2 IFITM2 IFITM1 NAALADL1 STC1 GMPR BAG3 IRAK3 TAGLN2 BEST3 CISH LTBR IL15RA GLI2 F11R EDN1 VWF ALDH1L1 CFI MAP3K6 TIMP1 SRARP CASP4 ANXA3 PLP2 LRP10 PI15 ANO2 PXN TEAD3 TES EPHA2 LIMD1 PKN3 FAM110D PLA1A RHOC ADAMTSL4 DEPP1 FGR RREB1 ACSL5

Column: mmc2.xlsx-GreenNonPreservedModuleSCZ_to_C-NonPreservedModule
Genes (157): EDN1 AGT CFI ALDH4A1 TES LTBR CPT1A CASP4 FGR F11R PAPSS2 RREB1 RHOC IRAG1 CISH MUC1 TEAD4 ALDH1L1 SOD3 ACSL5 FAM167A BCAR3 EFEMP2 STARD8 IGFBP7 DEPP1 TIE1 ADGRF3 TNFRSF10C PXN IGF2BP2 FGFRL1 GPR143 TAGLN2 RERG FAM107A PRICKLE3 ACOX2 TENT5C FAM110D GSDMD PAX6 ZIC2 TNFRSF1A GRTP1 SPRY1 EPHB4 MGST1 NFKB2 IFITM1 TSPAN4 PDLIM1 CHI3L2 SELENBP1 NRM ZC3HAV1 GPR146 PI15 CASZ1 TRAF3IP2 ADAMTSL4 LCN12 MROH6 EVC SFXN5 ITGA7 STOX1 GDPD2 KLF15 TBX15 CD163 GLI2 BEST3 PLP2 MID1 EMX2 TUBB2B HES1 CNTFR EYA1 TMEM176B PRDM16 BAG3 PALLD NTSR2 PLCB3 MOV10 IRAK3 OTX1 ATP6V1B1 C1R CASP7 IL17RB IFITM2 PLCD1 ADH1B EPHX1 TIMP1 SULT1C4 ALDH2 CHI3L1 PHYHD1 ADHFE1 POU2AF3 CLU SEMA3F ACADS MAP3K6 SERPING1 ADAMTS9 NAALADL1 SFN AKR1C3 TCF7L1 PCOLCE ZIC5 IL15RA C1S TNFRSF10A PLA1A CHDH VWF PKN3 VSIR NPL PGGHG PBXIP1 TSKU TNFRSF11B MPZL2 STC1 RAB13 ITPRIP EPHA2 NOS3 TMEM176A EVC2 C4A TP53BP2 IFITM3 FZD4 TPD52L1 TEAD3 LRP10 OAF RFX4 CP SPAAR SPATC1 GIMAP5 SORBS3 SMO TNIP2 RBMS2 LRP5 INHBB SCARA3

Column: mmc2.xlsx-RedNonPreservedModule_C_to_BPD-NonPreservedModule
Genes (45): MROH6 MAP3K6 ITGA7 TSPAN4 FBXO24 ROBO3 AGER TMEM150A CARD19 HDAC7 PTH1R MOV10 MDK PGGHG EPHB4 ABHD14B DNAJC4 ARHGEF16 SORBS3 CNTFR LRP5 ADGRF3 GPR35 ACY1 GSDMD VSIR CEL NRM HYAL1 ADAMTS2 MLXIP RNPEPL1 PKN3 FGR COL27A1 TMEM44 C8orf58 TAS1R3 CCDC142 PCSK7 AIFM2 PCOLCE IL17RC STARD8 MXD4

Column: mmc1.xlsx-EdgeR-C-Vs-SCZ-DEGs-Padj05-Id
Caption: Supplementary Table 1The corresponding table contains significant differentially expressed genes in Bipolar disorder and Schizophrenia using both analytical tools DESeq2 and edgeR package. (A) DESeq2-C-Vs-BPD-DEGs-Padj05: For control vs BPD using DESeq2 (B)edgeR-C-Vs-BPD-DEGs-Padj05: For control vs BPD using edgeR. (C) edgeR-C-Vs-SCZ-DEGs-Padj05: For control vs SCZ using edgeR. (D) DEseq2-C-Vs-SCZ-DEGs-Padj05: For control vs SCZ using DESeq2
Genes (774): KDF1 BORCS5 PPFIA1 IGF2BP2 PERP SZRD1 NTSR2 ARL6IP4 ASNS FAM229A STK38 ITGBL1 CCDC142 DTX2 ROBO3 CYRIA DCDC2B MLXIP GRAMD1C FAM167A WNT16 STK33 EMX2 SNX25 TMEM243 SLC25A34 IQCJ PMS2 CFAP43 MGST1 NPC1L1 HDAC1 SYT14 ATP6V0E1 IHO1 KRTAP5-1 USP42 AIRIM RBM41 IL3RA ASAH2 VKORC1L1 HMGN5 GAD1 GCNA UTP25 CTBP2 RAB13 CD72 HAUS4 NR4A3 BAG3 VWC2L VDAC1 RIDA NDRG2 LRRC51 LHX2 ODR4 PFN4 NOS3 PWWP3B PTBP2 AFAP1 MUC1 CASZ1 TCF7 ZMAT1 PLCB3 PLIN2 DRAM2 TBC1D9 CSF1 PRPH2 TMBIM1 TSPAN4 TIMP1 VSIR MYCBP SYNPO2L ADAMTS9 EFR3A UPF3B CERS6 TGFBR3 FZD4 SPR RADX IGFBP7 RUFY1 RHOBTB3 PCOLCE PANX1 CHRM2 HTR7 FMC1 FAM234B IQCB1 LMAN2L TNFRSF1A SEMA3F UBA5 TMEM183A DCLK1 TNFRSF25 S100A14 ASB14 SPATC1 TSPYL1 SIAH3 POLQ MYL3 AIFM2 UGGT2 SYT11 CHDH ALDH4A1 ITGA7 GBA1 F2 HESX1 CCDC60 CD163 ACRV1 CRACD LARP7 CGAS ASB4 DCLRE1C PGAP1 SAXO4 POLN FGF10 PYROXD1 VWF ITPRIP FBXW2 PHYHD1 STARD7 SORBS3 TMEM44 PCDH17 NDUFS1 SYTL4 GPRASP2 FYRD1 NUDT13 F13A1 PLCD4 GNRH1 CFI NALCN PLBD2 CLMP EPHB4 CNTFR MROH6 HACD4 CHPT1 ANTXR2 GARIN1A ID3 CCN3 PAX6 SMCO2 PYROXD2 TRIM7 IFITM2 CATIP EPB41L5 SLC23A3 C4BPA TRPC5 PANK1 OSTN INPPL1 CNPY4 ARMC12 CA3 RAN CP HMBOX1 MUC20 UCP3 DHTKD1 PARD3B LRP10 RERG EAF1 HUS1 RBPMS ANKRD26 POU2AF3 OLR1 NUTM2G RNF212 GRTP1 C1S FER1L5 RTN4IP1 TUT1 AKR1C3 LRGUK ACO1 FHIP1A DNM3 STAC3 CEP78 CACNA1E NPL ZRSR2 MYL7 MID1 C3orf62 TNFRSF10D TPRA1 TP53BP2 ABHD4 MOV10 ARMH1 YTHDC2 STARD8 FAM186A SULT1C4 PLEKHA2 ANO2 PPP1R2 ARHGAP20 STYXL2 DOCK11 SOD3 HSPA12A LTBR MUC6 C9orf153 BEST3 TEAD4 LCN10 CYP26A1 PRDM16 WASF2 CDC42 NOTCH4 CYSTM1 GPR35 SLC22A7 BDNF PGAM1 MRPL53 CIMIP5 LGI2 TAS1R3 EVC NOSTRIN ANKRD36 EEIG2 COXFA4L2 PAM ABCB4 HMGN3 SEMA3E BCCIP ECE1 PCDHA11 MAPKAPK5 ZPR1 CDHR1 LRRIQ1 SYNPO2 CPT1A NAA10 COL4A1 NPTX2 NLRX1 TMEM150A CSMD1 NEXMIF MROH7 PSMG4 PCDH11X FBXL17 EIF4E3 TMEM216 VAMP5 CCDC66 ACSL5 PRSS37 ADCY10 ITGA10 NXPH1 ZNF395 RAB3B GRIK2 SERPINH1 CRHBP MAK CAMK2D CIRSR SLC35G5 IL36R IL17RC SIGIRR ZIC5 HADHB ACADS FSAF1 MPZL2 EPHX1 FAM151A PARG HAAO RELA ZC3HAV1 IL15RA UBE2N ZIC2 TULP3 LRRC19 SULF1 PTPRO PLEKHA7 ARHGAP12 HCCS HVCN1 DKK2 PNISR PTH1R HADHA DLD ECT2L XKR6 TRNAU1AP PRDM10 DELE1 RINT1 SCARA3 EZH2 CHRNA10 CCDC27 SFXN5 GPR146 MEMO1 TIPRL SLC9A7 CSRP2 TNFRSF10C LOC124900286 POMK PCSK7 TSLIG1 C1R VSIG10 HYAL1 PAPSS2 NRM GPR143 SYTL5 STK17B PNOC RCAN2 NR6A1 BOC OR2H2 RREB1 C1orf54 GNG4 BRAF NECAP2 CISH UBASH3B PHYKPL PNMA2 OSBPL3 NEURL3 RBMS2 YWHAG EBF3 RLIM G0S2 ETFBKMT ACY1 NR4A2 RIBC1 MSX1 ADGRF3 SLC25A20 RAD54L EIF2A KCNA3 SORCS3 TPD52L1 TIGAR GALNT14 COLEC11 HECW2 KCNH7 ALDH1L1 PTPRJ ARSD SLC22A14 GIMAP5 TRIM32 MOB3C PRKDC HSD3B1 TM2D2 TMEM176B SHOC1 MRPL42 ADSS2 INHBB MRPS16 C5orf22 CHI3L1 PNLDC1 TMCO4 SRGAP2B TES RNF128 HMGB2 SMIM20 IFITM1 SST PALLD DIO1 SAMD5 FGGY ABHD1 PCDHA4 KIAA1217 GALNT11 S100A1 PRR4 GRIK3 POU2F1 BHMT2 MUC4 CASP7 LOC124902694 ANKRD50 DYNC2I1 NID1 MICA CDA CYP20A1 GLRA2 IL17RB PPP1R14C RAMP1 LPGAT1 SLC3A1 DECR1 SELENBP1 ASRGL1 PCSK1 FAM133B DFFA LRRC71 SLC8B1 S100A16 SLFNL1 LRP5 SLC22A13 TAC1 MPHOSPH8 RUFY4 TCF7L1 RARG AGA EYA1 OTOS BCAT1 RHOD SMO PLCD1 C4A DR1 ADHFE1 CDCA8 COX19 PXN DRC11 FAM107A DCAF4L1 ADAMTS2 HES1 PDK3 HSPB1 TAGLN2 TUBB2B MYOG TMEM169 GNG11 CRIP3 PPIC GNB4 AGER NRIP3 TNIP2 SLC25A37 SPAAR LRRC66 GPAM CD244 ADAMTSL1 SGO1 NFKB2 MTX3 C4orf50 IL20RB SLC2A3 ECHDC3 MUC12 SRARP VPS41 FXYD2 AMT CHI3L2 FGFRL1 CDC14A EFEMP2 TCF7L2 RBSN RGR GDPD2 HBB NCALD PLP2 PPM1H ATR RPGR MDK ETFDH TRPA1 STOX1 SLC5A8 PPIP5K2 MDFIC LCN12 KCNC2 BTNL9 MYOZ3 CSNK2A3 TSPYL4 PKN3 HECA KLF15 GPRIN3 TRAF3IP2 GPR61 SCN7A SERPING1 SLIT2 UCN NPY LAMB2 SRPX2 UAP1 ADH1B ETV5 SYCP3 GNA12 ANKRD36C PAQR9 C10orf105 LHX6 GLI2 RHOC OSBP RFX4 MUC3A TEAD3 ECHDC2 ECI2 INTU DYNLT2B SLC4A8 CLU CHML GMPR GAD2 ZBTB20 SOCS2 TRIM4 EVC2 DNAJC4 SERTM1 CLEC1A INPP5F DCX SERINC2 RNPC3 SLC35A1 KLF8 CLCF1 SYTL1 OTX1 RAET1E F11R ABHD14B TMEM167A CREB3L4 ALDH7A1 MYBPHL NTN4 OAF KCNK1 RASSF3 ANAPC16 CARD19 OSMR COL25A1 ARPC1B ENTPD3 ARHGEF16 ACOX2 CXCR2 GFPT1 GNG5 GYS2 C3orf49 CARS2 ALDH2 HEBP2 ADAMTSL4 NOL9 HDAC7 PSMD9 SPIN3 NAALADL1 TUBA3D PLAC8L1 LANCL1 MAP1LC3B2 FRY MXD4 CCDC184 PI15 ALB TCP11L1 HTR2C ENTPD2 PBXIP1 QPCT FANCG RAPGEF3 RARRES2 TENM3 CFAP90 POU5F2 WDR11 COLQ GLIS3 FAM110D GRM6 SCG2 NUP210L KIF1B MPIG6B NKTR DHRS9 KCNK2 COL27A1 PLAAT4 GABPB2 PLA1A DEPP1 LATS2 LIMD1 FOXM1 DYNLT1 ATP6V1B1 SLC7A14 CDHR3 TYW2 STOM SLC17A8 TBX15 PDLIM1 SCRG1 SPRY1 ANKRD18B NDUFB8 SCUBE3 MITD1 TMEM120A SRSF11 KCNS3 C14orf93 GSR IRAG1 TENM1 TIE1 DNAJC16 RNPEPL1 SPACDR PCDHAC1 CCDC18 STC1 VPS8 CTDSPL DGKI DUSP4 FLACC1 IRAK3 PGGHG CADPS TRIM56 NEU3 FAR2 EXT2 BBS1 IFITM3 ANXA3 ADI1 SOX13 CD81 NXPH2 MAP3K6 TNFRSF10A TSKU SPCS3 ZMYM5 CEL CCN2 ST8SIA4 AGT LHFPL6 FGR CFAP70 COL12A1 RDH5 ALAS2 RNF32 GRAMD2B CPT2 OXER1 FGF17 AK1 NAP1L5 VWC2 HFE MMP19 PRICKLE3 RCE1 IRS4 DLAT RGS8 FBXO24 TMEM176A PLAAT1 RTCA ATP6V1A LBH CASP4 CCDC59 PADI4 LPAR3 OSBPL10 OFD1 MFSD2B TENT5C SLC38A1 BCAR3 G3BP2 WDR37 GSDMD OPRD1 TNFRSF11B RAPH1 SPDYA TTC4 ISY1 IL1RAPL2
